Paper: PMC9554416
Gene lists read by software from the paper's tables and supplementary files (Rummagene). Names were converted to human gene symbols, whatever the organism studied; row order is not kept.

Column: fbioe-10-918866.nxml--Gene
Caption: The gene transcription analysis of the biomarkers listed in **Table 1**  Target genes and reference gene for the comparative gene transcription analysis in osteoblasts derived from alveolar and iliac crest bone (Bonewald, 2011; Stephens et al., 2011; Bellido, 2014). Primer Assay information are listed in Supplementary Table S2RUNX2PDPNPHEXCOL1A1BGLAPSPP1ALPLOPGCSF1EPHB4SEMA3AVDRHPRT1
Genes (13): ALPL, BGLAP, COL1A1, CSF1, EPHB4, HPRT1, PDPN, PHEX, RUNX2, SEMA3A, SPP1, TNFRSF11B, VDR

Column: DataSheet1.docx-1-Gene
Caption: Click here for additional data file
Genes (14): ALPL, BGLAP, COL1A1, CSF1, EPHB4, HMBS, HPRT1, PDPN, PHEX, RUNX2, SEMA3A, SPP1, TNFRSF11B, VDR
